Paper: PMC7555061
Gene lists read by software from the paper's tables and supplementary files (Rummagene). Names were converted to human gene symbols, whatever the organism studied; row order is not kept.

Column: ijms-21-06455.nxml--Marker
Caption: (Becton Dickinson, Franklin Lakes, NJ, USA) to confirm the mesenchymal origin of the cells (**Table 1**)  Characterization of AT-MSCs and BM-MSCs by surface marker expression with flow cytometry analysis. Clone information for marker antibodies is also providedAT-MSC (n = 5)CD14CD19CD34CD45ROCD54CD73CD90CD105HLA-DR
Genes (6): CD14, CD19, CD34, ICAM1, NT5E, THY1
